Gene lists read by software from the paper's tables and supplementary files (Rummagene). Names were converted to human gene symbols, whatever the organism studied; row order is not kept.

Genes (2444): MUC21, ATP13A4, CLIC5, TMPRSS13, FOXD2, NTN3, TMPRSS11E, LRRIQ1, GJB4, LRRN3, SLC24A4, GKAP1, GALNT5, PNPLA7, ATP6V0A4, PMAIP1, CDC42EP4, OLFML1, SLC4A4, MINDY4, SYTL5, SYCP1, ARHGEF37, KRTAP4-9, SLC29A1, ALDH3A1, TMEM158, GPAM, DAPL1, VSTM2A, SLC25A18, RHPN2, TEX29, GPR12, GJB6, KRT10, NWD1, FAM25A, GH1, ANKRD20A1, TMPRSS4, SELENBP1, EPS8L1, ALX4, ALDH1L2, KLHL32, CGN, KLF15, GRIA2, CD24, ZFPM1, CCL24, CR1, ODAD3, MYH11, LIPE, PAX1, TRARG1, ST6GALNAC1, ASB14, NEBL, MST1R, AR, MAL, IL22RA1, NAP1L2, SMPD3, METRN, CRNN, DNASE2B, PI16, YBX2, OXGR1, FYCO1, NTMT2, DEFB1, ETV4, TCEAL2, SLC22A3, PNLIPRP3, CXCL1, PRKG2, LONRF2, KCNJ13, SFRP2, SERPINA5, KDF1, GRHL1, PFKFB1, BMPR1B, ITM2C, ELOVL3, NYAP1, ZMYND12, LCE2B, SLC1A7, ADAMTS8, PPP1R9A, RGPD2, DUSP22, S100B, SIGLEC15, RELN, GPT, PLEKHD1, CAMK2A, CADM2, LUZP2, B4GALNT2, CNNM1, SLC14A1, PNPLA5, KRTAP9-7, SOAT2, GRID2IP, TRIM61, C11orf52, AP3B2, PTPN20, NMBR, S100A8, OR2G2, COMP, HCAR2, ASPRV1, ANGPTL6, C10orf90, NDRG2, PIP5K1B, FABP7, DKK3, CHPF, LRRN4CL, PLEKHA7, SULF1, EDNRB, CTNNA3, MMP25, RAB38, CD70, DNAH17, PRRG4, SOSTDC1, ADH1B, H3C11, SLC16A11, HSPB2, LYPD1, HEATR4, TNNT3, ST6GAL2, C2orf15, TMC4, FGF5, PRSS22, SYN2, ZFP57, TUBA4A, RASD1, SLCO4A1, OR2A7, ABCA6, SP7, GDF10, PLCXD3, SLC16A12, SERPIND1, FMN2, PDZK1, NEFH, L1TD1, MYOM1, TMEM108, SEMA3A, PCDH8, MBL2, NIPAL1, HOXA11, KCNMA1, FN1, WIPF3, INPP5J, FABP9, CNIH3, EPN3, SCG3, UPB1, RGS17, CDH11, GPX2, KRT79, GSTA3, SERTM1, AOX1, IGSF21, COL5A2, RFLNA, NECTIN4, STX19, SRSF12, FBN3, DNAAF8, HS3ST3A1, LCE3D, BUB1B-PAK6, ULBP2, ANXA9, TMEM213, CTNND2, RIPK4, EHF, TRIM29, CCNE1, SLC35F4, FSCN1, TMPRSS3, AQP7, CDH1, PLA2G4E, IKBIP, SHMT1, LAD1, KRT7, ECEL1, IGFL4, NTRK1, KLHDC9, MYO7B, IL37, AK1, BPIFB4, MYMK, SPON1, SPMIP6, ACSBG1, GAL3ST1, KL, SLC14A2, CALN1, MUSK, MXRA8, CDH18, CIMIP2B, KRTAP17-1, SOX10, SRL, LCE2C, IGF2BP1, CLCA4, SLC23A1, ENTPD7, KCNK7, ADGRB2, DCT, CPEB3, CNFN, CA2, ZNF474, CASZ1, UNC5C, SLC5A1, COL26A1, NRXN3, FGL2, SEC14L4, ENTREP2, LIFR, COL2A1, CYP3A5, KDELR3, CTSV, ZNF469, PRIMA1, MUCL1, TCP11, ATP2A3, ADGRD1, PCSK9, SLC6A14, C6orf15, VSIG8, GDF5, KRTAP16-1, UHRF1, GRHL2, FGFBP2, RPRML, KRTAP2-1, DOCK9, RXRG, FAM3D, CRISP2, ALDH3A2, SALL1, OCLN, ADHFE1, SLC34A2, LCE2A, PTPN3, BAALC, CIDEA, WDR17, FKBP10, AZGP1, TRIM6-TRIM34, LPAR3, THBS1, BCAN, MAMDC2, TPD52, ALDH1B1, LRG1, PAIP2B, ADH1A, GCNT2, TMEM45B, CCL28, KRT83, CAPN8, LCE1D, TESC, LRRC17, EPHB2, MYH1, RBP5, ITGB8, FGF16, SH2D3A, SCGB2B2, IL17RE, PNLDC1, SOX21, P3H1, NOL4, NMNAT3, PROK1, P4HA1, SAMD11, EMILIN3, TMEM266, SPINT2, KRTAP4-4, KCNK4, SHISA8, PLAUR, STC2, MSC, ADAM12, GJB5, ZSCAN4, NPY2R, GFRA1, H2BC12L, LYG2, PDE1A, TRPV3, FMO2, NRG4, CEMIP, ANKFN1, ATP2A1, STRA6, ZBTB16, PCK1, KRTAP4-5, P3H3, FAP, EML5, NEFM, UBASH3A, NUPR2, SPTBN2, TMED6, PCSK1N, LOXL4, MS4A3, GRIN1, OLFM4, INSM1, PSORS1C2, RGS9, B3GAT1, ADAMTS18, RIMBP2, CASP14, GPC3, HSPB7, COL17A1, SACK1D, CYP4X1, SYNE3, SULT1A4, LIPJ, DNAI7, OR2A4, B4GALNT1, SERPINA3, CRB3, KSR2, C1QTNF9, ABCA3, ADGRV1, ADAMTS6, FSCN3, GPX3, TCHH, COL19A1, VXN, TNNC1, TTC39A, ESR2, HAS3, TF, OPRD1, HBA1, OSM, LTB4R, ARHGAP28, CEACAM5, BIRC7, ZC2HC1C, SYT17, MCEMP1, NR6A1, PLIN1, KRTAP4-8, CPNE7, CLEC11A, SEL1L2, EHD3, PRR15L, FAM153A, TCF7, RGS1, HHATL, PI3, CEND1, C11orf24, FGFBP1, CSN1S1, ACACB, TSTD1, ESPNL, FMO5, PAX6, PCDHGA1, RAPGEF3, FREM1, CXADR, THBS4, CAMSAP3, TMEM100, SDK2, SLC25A15, SYNM, MEX3A, CDHR1, CAPN13, TSKS, CCN4, TGM5, EQTN, ELF3, LURAP1L, PTK7, WNT5A, IGFALS, MGST1, MIF, NREP, PKP2, SRRM3, KRT72, SLC35F3, ALS2CL, PLIN5, ARFGEF3, CLEC2A, ASIP, ITGA7, KCNH5, KLF5, CYP4F8, C1orf115, ATP6V1B1, KRT34, RAI2, MREG, MLIP, PTCH2, TLL2, LMO3, SMOX, SPP2, ITGB6, ADAMTS4, CCN2, APOL3, GOLM1, CERS3, CDH12, KRT82, TCN1, SVEP1, TNS4, IGDCC3, RNF43, METTL24, MTCL3, AIF1L, TUBB2B, UMODL1, H2AC6, STAC2, MARCO, TFPI, DNAH9, RHPN1, UNC93A, MUSTN1, FNDC1, PLD5, CPXM1, HID1, SCN2A, ITPRID1, CAMK2N2, EYA1, G0S2, CACHD1, CADM3, SPRR2D, GNG4, TDRD5, KLF4, IGFN1, MMP13, SLAIN1, GPRC5D, KRT80, NCR3, KCNK12, USP2, CKMT2, FCGR1A, MDFI, PIP, TENT5B, ARL4C, KRTAP9-2, CEACAM1, GABRP, ECHDC3, FBXO40, NEURL3, SRCIN1, ATP2B2, BABAM2, MATN3, ARHGEF16, CYP1A1, CRHBP, IL36RN, RPGRIP1, HCAR3, MUC5B, MYO5C, TOX3, GALNT12, ARSF, TPRG1, TP73, VN1R1, ROPN1B, KIR3DL2, AQP3, PLEKHG4B, NOXO1, FCGR3A, CXCL2, PLA2G4C, KRTAP10-3, KCNG3, LRRC36, IRX4, POTEI, EPHA10, BMP1, ASPN, ADM2, ERN2, ARHGEF38, ROR2, SPDEF, PTCHD1, SALL4, LHX8, LZTS1, PNPLA2, SLC5A8, FOXI2, SPRR2E, PLXNA4, COL10A1, HPSE2, CBLC, NCAM1, APOB, SPATA6L, CIMIP2C, CHRNE, KRTAP10-7, SNX22, ELFN1, TANC2, TENM4, RUNX1, NRG1, GRIN2D, SPHKAP, PLP1, C16orf89, ECHDC2, C5orf58, KRT33B, BCHE, RCAN3, TMEM38A, CFTR, KCNE1, PRR9, PRR15, HMGCLL1, SULT4A1, ANGPTL5, PTPRD, KRTAP26-1, MUC16, THBS2, CORO2A, ABCC9, CHST6, SORCS1, ADH1C, FST, ASB4, RAD51, PROM1, TRABD2B, KCNQ4, C1orf210, MYL3, SPARC, TOGARAM2, NELL2, CPAMD8, PLA2G4D, USP53, KRTAP19-1, KCNC1, DNER, SGCZ, B3GAT2, CNKSR2, ACADL, LY6G6C, SYT13, ALOX15B, FAIM2, KRTAP9-9, TRIM17, FCER2, LY6G6D, PHYHIP, CLEC3B, PLEKHA6, CCDC110, RFPL1, KRT23, PRXL2A, ARHGAP6, GRIN2B, APBA2, ACE2, KRTAP9-8, GABRA3, ACKR2, TNNT2, C3, CCL23, TRPM8, CRACR2B, SLC9A4, SAMHD1, HOXC12, SLC52A1, MOGAT2, MAPK15, C6, MAPK10, ALAS2, RBM11, MAS1, HAND1, ACSL6, UGT2B7, ABO, KRT71, DRD4, KCNMB1, RAB40AL, NRTN, SIAH3, SV2C, PITX3, SPINK5, LGALS7B, ANXA8, MYOCD, SLC4A11, BRSK1, MATCAP2, KIF6, SDR42E1, FOXL1, ATP1A3, CBARP, SEZ6L2, PLBD1, LCE1E, KRT2, GRIN3A, SERPINB5, KPLCE, ZIC1, LRRC8D, C1QTNF9B, S100A1, THEM5, LGR5, LUM, KCNA1, PRSS16, KRTAP19-3, ILDR1, CNGB1, DUOXA1, TIFAB, KRTAP4-1, DHRS13, PADI2, DNAAF1, PTPN5, SCARF2, OCA2, H2AC25, SYT12, CHRM1, GPR141, HACD2, MEIKIN, CLDN3, SNAI2, HIF3A, AQP5, MT4, CNGA1, CES1, SCGB3A1, FOSL2, DKK1, RAB19, LYPD3, CYB561D2, P2RY12, WNK2, CHRNA1, GIP, SEMA3G, FAT2, ABHD1, ENTPD3, SAA1, OTX1, VSIG10L, MAPK13, GAP43, EVPL, DAZL, F12, WDR93, FAAH2, SPRR5, TMOD1, CDH3, FAM47E-STBD1, MEPE, OVCH2, TMC5, RNF225, PRSS8, TRDN, PCP2, RASAL1, AGR2, FAM184A, MCOLN2, MSTN, TNIK, ACER1, CCN6, GPR143, SCARA5, ERICH3, CKMT1B, GCNT3, MGAM2, WDR86, RBP7, CGNL1, TNFSF14, EDN3, TMEM92, WNT2B, COL7A1, TPBGL, HCFC1R1, SIX4, COL12A1, CNTN1, PCDHGC5, CKMT1A, EYA4, SYNE2, CDH20, CYP2E1, ROPN1, KLRC4-KLRK1, SLC17A7, PDZK1IP1, HES2, NEFL, PCYT1B, HBB, H2BC26, CDHR4, DGAT2L6, SLC47A1, ADAM22, ALLC, PLS1, SERHL2, TXK, MUC15, GRXCR2, LIPK, PYDC1, EPB41L4B, KRTAP1-1, TGFBI, SGCA, ACSM6, TYRP1, ENTPD2, KY, CWH43, CRYAB, MYZAP, CEACAM3, KIF26B, RAB17, FZD9, PLLP, SPOCK1, CAMK1G, PCOLCE2, BBOX1, CCDC68, INAFM1, LYPD6B, CLIC3, CHSY3, C6orf141, GAS2L2, RAB25, C4BPB, CMKLR2, AADACL3, PRMT8, SHOC1, CSTA, KLF14, HRCT1, PRKAR2B, SORCS2, ADRA1B, MAOB, WFDC12, GLP2R, KCNIP2, DBNDD2, DQX1, LONRF3, IFNLR1, MEI4, ADAMTS12, KRTDAP, SH3GL2, KRTAP4-12, PGAP4, TRIM72, ASPNAT, SGK2, STIMATE-MUSTN1, KRTAP10-12, TDRD6, SBSPON, ABCD2, KCNH8, DAPK2, WFDC2, MYT1, CECR2, MPZL3, EYS, LPL, CACNB4, SACK1H, C5orf63, ITIH3, ASPG, DMKN, CYP3A7-CYP3A51P, GALNT8, COLGALT2, CHN1, DEUP1, VIT, KLF17, SLC5A9, MAOA, MITF, SLC13A2, LHCGR, SACK1E, ALPL, RAB31, TSPAN13, PLD4, CLDN11, AKAP3, ADGRB1, SHISA9, BRINP3, MAGED4B, FKBP5, CNR1, CCL18, LILRB5, ST6GALNAC2, HRC, HAO2, A1CF, SCN5A, SHISA3, ACVR1C, AKR1B15, SOX8, PHKG1, SPATA31H1, PTK6, IGF2, ACR, KLK8, GLB1L2, AOC1, POF1B, SAMD14, KCNIP4, LRRC10B, CD36, GPBAR1, CYP4Z1, ULBP1, FBXO2, NCS1, MYO3B, INSYN2A, INHBA, LGI2, ZNF728, WDR72, OPCML, CD207, MYOC, GALNS, UGT3A2, NANOS1, PRKAG3, DHRS9, GDPD2, SHISA6, RGS7, LAMA3, FA2H, PTN, SCN3B, HS6ST3, UBE2QL1, KLK14, S100A14, SCN4A, IMPDH1, UGT2A1, SORBS1, DCST2, XPNPEP2, SCNN1B, PARD6B, HMCN2, SCT, SMIM1, COCH, CHAD, CLDN19, SSC5D, HAGHL, ABCA4, SPATS2L, ENTREP1, KBTBD12, DES, PPM1E, FBXL16, RAB15, EPPK1, KCTD14, CLDN4, CLDN22, SLC24A2, ANKRD2, ADAMTS16, ZNF157, LIPH, COL1A2, CELF5, GLS2, FAM131C, FOXI1, KRT77, ENDOU, THRSP, CHST9, ALDH1A1, IVL, IGFL3, MSMB, TMEM40, SNAP25, CLMN, ABCA12, NMUR1, XCR1, TNFRSF9, SUCNR1, DNASE1L2, OTOP1, RORC, CAPSL, LYVE1, CEMP1, UGT1A6, KCNT2, S100A9, MTSS1, TAS1R1, PROKR1, HAPLN1, SH3BGRL2, SERINC2, CADM4, ABCC11, WWC1, HOGA1, CCDC148, CDA, LHFPL7, ARNT2, AKR1C2, FETUB, RXFP3, NPY1R, F5, PIGR, TMC2, ELF5, TINCR, FAM47E, CPN2, KCNRG, SPINT1, SLC29A2, APC2, KRT1, ALDH1L1, SLC9A2, FOXO6, MAGED4, ITGA10, DMTN, TIMD4, OR52N4, PADI1, MAGEL2, CFAP210, IL21R, HOXA5, NLGN1, GRAMD2A, NME1-NME2, RTN4RL2, ZFHX2, SUSD5, RASD2, SCNN1A, AGMAT, THAP9, SLC7A10, GIPR, IRF6, GSTM5, GLRB, TP53TG5, GREB1L, ELOVL7, SLC27A2, KLK1, CAPNS2, TACR1, SP5, KPRP, TGM1, PCARE, BAIAP3, CALML3, PROB1, F2RL1, SERPINA12, EEF1A2, MAP2, KCNJ6, E2F2, GDNF, CCKAR, OLFM1, CORO6, ERP27, PRSS12, DLEU7, GPD1, PLPP3, APOC1, GYG2, PLA2G4F, CXCL17, RGS22, TRHDE, SLC6A2, ALDH2, PTGDS, KREMEN1, DIO1, CCL15, NOS1, PCP4, EPHA3, CCDC39, PCLO, FKBP11, TAS1R3, ANO9, PLIN4, HCAR1, CDS1, KCNK3, LINGO2, ADARB2, CCER2, LRP1B, MMP27, ADRA2B, NTS, MESP1, SCN9A, LHX9, RASL10A, COL6A1, RXFP1, SLC2A12, PDE2A, CDKN2A, DNMT3B, GGT1, SACK1B, LHFPL1, CELSR2, MCHR1, SMIM22, GRIK1, MAPK8IP2, MMP1, CSDC2, MAGED1, CYP4F3, PTPRN, SCEL, TLCD4, MOGAT1, LAYN, SLC12A8, ERMN, FAM110C, SLC47A2, MAB21L3, GCHFR, NLGN4Y, SRPK3, FZD4, SCN11A, IL1R1, STRIP2, ART4, B3GNT3, ACTG2, CACNA2D2, ATP13A5, AIFM2, GLP1R, C3orf80, OPRK1, LRRTM3, BTNL9, KLRG2, SLPI, SACK1F, PDE9A, TMEFF1, VWDE, PLAAT3, CFAP161, RNF223, GPR158, PTGIS, BAMBI, COL6A3, ESRRG, SULT1A1, KRT40, CYP2C18, KRTAP24-1, KRT27, EMILIN1, GSDMA, GJB3, C2CD4B, KRTCAP3, FSTL4, KRT18, ACSM2A, APOD, KCNB1, KRTAP9-4, COXFA4L3, KIAA0319, FABP4, KRTAP2-2, BEAN1, SHC3, USP44, KRT81, GJA1, SYCP3, KRTAP10-11, SBK1, ACTRT3, SFRP4, TMEM59L, RAET1E, CFAP91, CA4, SLC26A7, KCNK9, BTC, KRT15, CCDC158, LCE1C, PKMYT1, NWD2, KRT74, SPMIP5, AADACL2, ABCC8, HPDL, GLDN, SHC4, ROBO3, OGN, KRTAP1-3, PTGER2, SCUBE1, LVRN, AIRE, DNAH5, TMEM255A, MLXIPL, GRB7, SMPDL3B, TMEM132E, TTC6, GRP, RBBP8NL, BSPRY, KRT86, PRSS35, NPFFR1, FOXA1, XKRX, ABHD12B, HRNR, SCN7A, CACNA1E, SGPP2, ABLIM1, NTRK2, SLC26A9, DEFB118, GFAP, ANKK1, LEP, SMCO2, RARRES2, HAS1, INAVA, RAI14, ELANE, ABCB11, SPINK2, GLB1L3, ESYT3, TMEM132D, TPD52L1, TFCP2L1, ALG1L2, SIGLEC10, F10, BASP1, RBM20, ABCA9, SULT1A2, POU3F1, KLRD1, PANX2, NGEF, CTHRC1, HBA2, CBLN2, CSRP2, COL5A3, SLC12A2, KRT73, ANK3, ANGPTL7, XK, TNXB, SLC6A1, SLC25A27, MAB21L2, PC, C9orf152, UNC5D, CEBPA, SLITRK2, TNFSF4, PRRT4, KIF12, ZFP36, CELSR3, SPAG6, ERICH5, OBP2B, SLC38A5, UGT1A7, ALKAL2, SLC60A1, LTF, LAMC3, DNAH12, ADGRF4, GLIS3, PROC, WSCD2, PLPP4, PLEKHG6, PKP3, SCGB2A2, CYP2C9, ADIRF, KRTAP4-7, CRACD, RGN, CATSPERB, ALOX12, SERP2, FOXE1, ERBB4, PRR7, LRRC7, DGAT2, SOX15, ESRP2, LGR6, ERFE, DCANP1, RNF39, VIPR1, FHIP1A, NLRP2, SOD3, FOXF2, STK32A, SLC3A1, CLDN10, NPM2, FAM43B, PFN2, TOMM20L, EPHA1, CYP24A1, NCBP2L, GLYATL2, LY6D, DCD, C17orf107, CHRNA9, LOXL1, GPM6A, C1QTNF4, CARD14, MATN4, PPFIA4, CFP, COL4A6, BEST3, PGLYRP3, RCN3, DSG1, PDE6A, APCDD1L, PKP1, PKHD1L1, CDKL2, CSMD2, SAA2-SAA4, RYR3, CLCNKA, ZNF385B, TRPM3, KANK4, RAB3B, DLGAP1, RHOV, CHI3L2, GSN, DCDC2C, FGF11, LRRTM1, ADAMTSL2, NRXN1, ZNF365, KRT33A, RGL3, TP63, CBLN1, APLN, FXYD2, ABCA10, ATP10B, SULT2B1, KRTAP5-11, ALDH1A2, SERPINB4, GJB7, EVI2A, LIPG, BNC1, DSP, COL6A2, SHISA2, MAP7, MFAP2, ECRG4, MCOLN3, PSAPL1, EFHD1, MDK, NME4, GRIK3, CLGN, ZIC5, TSPAN8, RNF144A, STEAP4, AOC3, IYD, ANXA3, TTC22, TGFB3, ALX1, CXCR2, PALMD, TNFRSF12A, CDK5R1, OSTN, OSR1, LAMP5, PM20D1, STAC, KRT28, PMEL, SAPCD2, TFAP2B, IGFL2, WNT7A, CPB1, LCE2D, SORCS3, DLX5, SORL1, COL8A2, CD164L2, GLYAT, NKX1-2, OSGIN1, AARD, BCAS1, FAT3, LMOD1, KRTAP5-3, LCE5A, TMPRSS11F, RASSF6, CHRDL2, SDR9C7, PHKA1, ACP3, RAB11FIP1, NOVA1, ST8SIA2, DNAJC6, GABRA4, KIF1A, SLURP2, ARHGEF19, COL16A1, FIBIN, CFAP70, GRIK4, SCGB1D2, RNF222, SCNN1G, IL34, TNFRSF19, LEPR, LOXL2, DSCAML1, AQP9, KCNF1, FLG2, LCTL, FFAR2, COX6B2, ITIH5, CYP4B1, CMA1, ZDHHC11, LRRC26, SORBS2, LGALS7, SCN1A, NIPAL4, ERBB3, FOLR1, PGM3, TMEM26, TENM3, SPRR1A, CLUL1, CHMP4C, CH25H, ELAVL4, NALF2, PPP1R1A, KLC3, TMEM215, KRTAP5-8, FAM107A, ARHGAP40, ENAH, FRRS1L, SOX11, HSF2BP, CYP4A22, KLB, FAM135B, KCTD4, COL28A1, CYP4A11, B3GALT5, TUBB4A, KLK4, NKPD1, KRT6B, DMD, FAM3B, TEX12, BATF2, MT1M, ZNF546, EMID1, P3H4, VGLL2, HSD11B1, HOXC13, PLA2G5, NMNAT2, FAXDC2, PLOD1, KCNK5, CYP4F2, SYT14, PODNL1, ONECUT2, CCL11, RPS6KL1, RIIAD1, DLX3, KLRC3, TDO2, PRODH, VMO1, TM7SF2, NUGGC, RAB26, LCE1A, KRTAP12-1, ALOX12B, MEDAG, NHLH2, NRK, MAPK12, PGR, NT5DC2, ANKRD30B, AKR1C1, PIWIL2, DNAL1, TNNC2, PAK3, SACK1C, HAL, PTGDR2, CHRDL1, COL1A1, EVA1B, IBSP, EPCAM, PRKAA2, CST6, MB, C1orf53, OLFML2B, CNTNAP2, ADRB1, TBX22, VIP, AGBL1, MICAL2, GRM8, CASKIN1, IGSF1, GPX7, INSC, ZNF750, MYMX, SPON2, BIRC3, CADM1, CDON, CEACAM7, ZMAT4, SULT1E1, PRR5L, P2RY14, CCDC160, COL24A1, SLC5A7, SLC4A3, LAMB3, MYH3, DEGS2, FOXL2NB, NR3C2, KLK7, RASGEF1B, LCE1B, PF4, MAB21L4, COL11A1, FIBCD1, C6orf132, EPYC, PLPPR1, PLPPR3, GRTP1, LGALS1, DCX, CALML5, TGFB1, DNASE1L3, SPTSSB, ESPN, POPDC3, ANOS1, NRP2, CAPN6, PLAG1, UCN2, ANO5, CLDN1, SLC6A11, MKRN2OS, S100P, GPRC5A, PAPSS2, TMEM125, PGCKA1, HSD3B1, ADGRE5, ZG16B, KRTAP9-3, SEC14L5, OR4F15, LIMS2, SOX6, CDC42BPG, PENK, KLKB1, HYAL4, FPR2, CAPN12, MLLT11, LLGL2, SOX9, PGLYRP4, PROM2, CGA, KRT8, AHRR, VSNL1, AK5, RAC3, IGSF11, NICOL1, L3MBTL4, PITX2, SNCG, TGFBR3, SLC22A1, CIDEC, RAB3D, C7, VWA2, PLEKHH1, THSD4, KCNN4, SPTBN1, SLC15A1, PSIP1, HTR2A, SCX, KRTAP5-10, CAVIN4, COPZ2, BEX5, SYTL1, ENPP5, LCN1, HOXD1, S100A7, C1QTNF6, SYP, MYO1H, MARCKS, BCL2L10, CCR3, BMP3, SH3RF2, KCNB2, CLDN7, ANKRD18A, FGF14, ADAMTS20, STAR, KLHL35, KRTAP5-4, HOXA13, MYH14, HEY2, CPA4, SLC15A2, GRPR, TDRD9, KCTD16, ST14, IL38, SCN3A, C14orf180, C1orf116, CEACAM6, DBX2, ARHGAP8, SLC26A5, FMNL3, NEIL1, PRG4, TMEM74, PLCH1, FAM169A, CDH2, SV2B, FNDC10, CHI3L1, SLC26A4, SLC9A5, STK33, RSPO1, ADH4, AQP2, C15orf62, RIMS1, PADI3, RGPD1, LAMC2, GYPA, HOXD11, PLXNC1, ANKRD18B, SMYD3, CCSER1, TTC9, INSRR, SLC6A4, ESRP1, FAM180B, TTN, BANK1, LRRN1, ELMO3, ARC, F7, BLACAT1, HTRA1, FAM25G, HOXB9, TGM3, A2ML1, AMIGO1, PLA2G2A, GPIHBP1, MARVELD2, KIAA1549L, ARSI, DPYSL4, KRTAP4-11, TRPV6, RYR2, JAKMIP1, CHRM3, BARX1, SAA2, BHMT2, TLR5, SULF2, SAMD12, DACT1, MAPK4, TRIM59, AQP4, MYOZ1, FRMD7, PCP4L1, FHOD3, MMP14, RERGL, CBLN4, KRT4, TACSTD2, TRIM67, SERPINB2, MSI1, IRX1, CLDN8, PLEKHB1, KRTAP3-1, FXYD3, IL12RB2, KRTAP5-2, CAT, CCBE1, RGPD4, CA6, HOMER2, KRT32, BRINP1, GJC3, NKAIN3, IGSF9, DRAXIN, SLC23A3, LEFTY2, LIPM, CLCA2, SPAG4, HHIPL1, CREB3L1, NPC1L1, RDH12, ARMC9, KRT85, FUT2, FAM171A2, TDRD10, XKR7, ALOXE3, AWAT2, DUSP15, CFD, DLX4, PNMT, IRX6, TRPM6, NTF4, PPL, CCL27, RASEF, VEPH1, TENM2, PON3, COL5A1, BPIFC, TCHHL1, PDK4, ESR1, TBC1D3D, LMTK1, ELAPOR1, FHL3, SBSN, SERPINB13, SLC27A6, GUCA1A, NCCRP1, GPC1, IFNE, POU5F1B, TSLP, HTR7, SCGB2A1, VCAM1, MAL2, SYT15, KRT78, KRT35, KNDC1, PEX5L, PKHD1, SLURP1, BLID, LCE6A, XKR4, COL27A1, TIMP4, NPR1, ASIC2, ABCA8, SLC19A3, TOMM6, WNT16, CRISP3, SPTLC3, TGM6, ZNF676, HLF, ZNF93, CCDC192, CARMIL3, GOLGA7B, PPEF1, ANGPTL1, TP53AIP1, NOSTRIN, HRH4, SLC36A2, KLK13, ANGPT4, SLC1A1, KLK5, KLK11, FLG, PTPRQ, NFIA, OVOL1, PPP3R2, PNPLA1, SLC8A2, NPY5R, CXXC4, RSPO2, LRRC15, SYNDIG1, PAK6, MYO5B, OLAH, KRT19, CADPS, IL13, TJP3, VSIG2, STAP2, WNT6, ASPHD1, CFAP61, KRTAP4-6, SLC1A6, CD300LG, A1BG, SPATA45, PLOD2, EPHA7, INMT, SDR42E2, P4HA3, SPATA13, FBXO16, ZDHHC11B, SYT16, PPP1R1B, AK7, RIPPLY3, CKAP4, ENHO, CCIN, MT3, TTLL6, ATP6V1G3, CLEC5A, TRPM1, SLC16A3, GRIA1, INA, SFN, CNIH2, SHISA4, KCP, PLN, MZB1, TPO, CA3, SLC24A5, C5orf46, TSPAN1, ALOX15, LOC102723475, EDIL3, CASQ2, MAP7D2, LACRT, KLK10, ACAN, SLC6A15, XDH, CCL19, PSD, FIGLA, TRAPPC3L, TACC2, CLVS2, HOXC10, ABCB5, PCDHGB3, SERPINB12, SYNE4, IQANK1, GSTA1, JPH3, FOXJ1, CYP19A1, NCMAP, SCAND3, MC5R, CYSRT1, COL3A1, BGN, AADAC, SLC4A1, PLA2G4B, TM4SF19, LMO1, KRT222, GXYLT2, KRT12, TMEM139, RAP1GAP, SOHLH2, MLANA, LRRC2, ZNF229, CETP, INSYN2B, SLC39A2, DGKI, ADIPOQ, BMP5, RIC3, CARD18, ACSM1, CHRNA5, EDDM13, GGN, TPPP, MMP23B, HEPACAM, GREM1, ZMAT1, EN2, GOLGA6A, PPP1R14C, P2RY2, VTCN1, UBXN10, BEX2, ADAM33, DDR1, ART3, GLIS1, ERC2, NXN, KRT5, JCHAIN, ITGB4, SPP1, WFDC5, GREM2, ADAMTS14, EFCAB12, GSTO2, EPHX3, PRICKLE4, LCN2, KRT17, ADORA1, DHRS2, SYBU, CCDC141, SLC16A9, DENND2D, UNC5B, TRIP13, LIN7B, BEND6, PLAAT5, GPRIN1, TC2N, PIK3C2G, GRB14, SYT6, PRRG3, UGT2B11, CERCAM, C2orf72, MTMR8, HAP1, EME1, COL4A3, KIAA1671, UGT2B28, SNTG2, HTR6, CYP3A7, NID2, BIK, SAPCD1, DERL3, COBL, FGGY, HS3ST4, VSIG10L2, BTBD16, CD1A, JPH2, KCNIP1, HHIPL2, DEPDC7, CLVS1, BCO1, LIPN, FER1L6, KRTAP5-7, F3, CYP4F12, FOSB, NNAT, FADS6, FAM25C, GJB1, CAMK2B, SFRP1, GPR87, WNT2, RGS8, COL8A1, DPY19L2, SACK1A, TMPRSS5, TMEM244, RPS6KA5, TRPC3, ATP2C2, NME5, KRTAP3-2, SLC2A4, PRPH, ADCY8, SPRR4, RHOBTB1, GPR37L1, TYR, HMGA2, UGT2B15, SLC44A5, CILP2, UTS2B, SPOCD1, MAP3K9, FAM228A, RDH5, KRTAP2-4, ADRA1A, ALDH3B2, CP, SLC25A21, LMOD3, SMIM43, ZNF536, NRG3, KRT14, CD34, AREG, FZD2, KLHL31, HMGCS2, LAMB4, ATP6V1C2, ITLN2, GGT6, SPX, TMPRSS2, ACSM5, CNKSR1, MLPH, H2AC15, GRHL3, CYP27B1, PLCH2, CRYBG2, WT1, MAPT, ABTB2, LINGO4, C19orf33, ABCC4, TMEM221, ATP1A2, SGCG, FBN2, KIAA0408, SLC38A3, CRCT1, DEFB132, GDF6, TDRD1, NAALAD2, ABCG1, CPM, POSTN, TCF23, OVOL2, C1orf167, KRT26, MPL, GPLD1, CAB39L, LGALS12, DSC3, TMEM61, AP1M2, TNN, SPRR1B, SLC5A12, SGSM1, CSMD1, KRTAP3-3, TEN1, OLIG1, FRMPD1, KREMEN2, DLGAP2, SHANK1, EGF, MACC1, PGA5, MAGEE2, ELOVL2, CNTN2, GPR84, NXPE2, CYP39A1, PYCR1, CDH15, ADAMTSL3, PCDHGA8, MASP1, KLK6, KCNJ3, NPTX2, PAMR1, GRIK5, TSPOAP1, MYBPC1, F2RL2, HSPB8, PNMA2, AWAT1, ANKRD30A, THY1, ISG15, ZNF831, DDN, MMP11, HOOK1, P2RY4, CKB, GAL, FGF22, TNC, AMPH, RRAGD, LOC102724197, IL20RB, RUNX2, PLA2G2F, BNIPL, RHCG, WNT7B, FGD4, DYDC2, PPARGC1A, HSD17B13, SOX5, GPR88, GABRG3, ARG1, FFAR4, TNNT1, DIAPH3, CYP4F22, SPAG17, SEMA3E, CDHR3, PPFIBP2, C16orf96, BICDL1, MUC7, ARMCX3, SEC14L6, CILP, SCG2, MRAP, B3GNT9, TRIM73, TCEAL5, ZNF766, TTYH1, ITGA4, PPP1R14A, GABRA5, GLYATL1, GALNT16, SFRP5, HEPHL1, IL16, TTYH3, SERPINB11, PLCB4, GPRIN2, FAM221B, SLC39A13, WNT4, FHAD1, ADAMTS15, NKX6-1, RGS6, JAKMIP2, PAK5, EPB42, TIMP3, KRT25, KCNH1, HS3ST6, SDR16C5, CITED4, AZIN2, FOXN1, DMBT1, MFSD6, KCNA5, PANO1, SNTG1, RASSF10, COL4A4, CDH7, RNASE7, CLU, CCN1
Column: pgen.1010168.s017.xlsx-Fig_2C_WGCNA_data_summary-Gene
Caption: Numerical data underlying graphs.(XLSX)  Click here for additional data file

Paper: PMC9202908 (part 3 of 3)
